Paper: PMC13549132 (part 1 of 3)
Gene lists read by software from the paper's tables and supplementary files (Rummagene). Names were converted to human gene symbols, whatever the organism studied; row order is not kept.

Column: thnov16p8501s1.pdf-1-Target; thnov16p8501s1.pdf-2-Antibody
Genes (8): EGFR, MET, MUC13, ROBO1, CD24, TSPAN8, BSG, GPC3

Column: thnov16p8501s2.csv--hgnc_id
Genes (2175): FZD9, MRGPRX1, NPBWR1, GJB6, CX3CL1, TMC2, ATP6V0D1, TPO, PRKCI, PCDHAC2, CHRM2, USP14, CAV1, MAP7, SEMA6B, SORBS2, CSPG5, ITGB2, ACKR4, CLEC12B, LMBR1L, STRA6, OR13F1, C3AR1, APLNR, AQP5, ATP6AP2, BRS3, KLRF2, MUSK, ABCG1, CFTR, PLET1, RTP3, NOX4, GRM1, GPRC5B, TACR1, JUP, DCLK1, RAET1L, ABCC11, TSPAN33, SPNS1, CNKSR3, GPR75, SLC16A11, NTRK1, F2RL3, PCDHA11, CCR9, NOTCH3, HLA-DQA1, KCNK17, SYPL1, ADRA1B, OTOA, NTRK2, PCDHB12, FGF13, GPR88, ENG, PLXNA1, PKD2L1, SLC17A7, KCNJ11, ADAM23, HCST, LAG3, GP6, MCHR2, APP, KCNE1, TNFRSF10C, SLC2A10, OPRL1, CLEC1A, TLR1, CLEC2D, ADCY8, TRPC5, P2RX1, ADGRL1, DCSTAMP, DMD, ENOX1, EDNRA, DRD4, SLC11A1, TSPAN31, EDNRB, KCNH6, CNTN2, CCR4, DSG1, SLC17A1, DPP4, ADGRG2, ITGB3, GPRC6A, IL5RA, KCND2, HYAL4, ZNRF3, BTNL3, S100G, BCAP31, CDH22, CLDN15, SEMA3C, CD40, CYP2W1, SLC29A4, CHRM4, TAS1R3, FLOT2, ADCY6, ADCY2, TMEM114, PACC1, RAET1G, MLANA, ABCC4, CPO, MERTK, TIE1, EPHA7, IGSF5, PTPRD, AMN, PTGER1, CLCN2, ARRB2, SLC24A3, OR1E2, PARD6A, PRPH2, ANXA5, BST2, F2RL2, AOC3, MAL, OR6T1, P2RY2, ATP1B2, SULF2, CRHR1, KCNK3, TRPV2, PCDH12, PLA2G1B, CLCNKA, DCBLD2, CDH20, MR1, IL12A, ADCY4, SRPX2, PLD1, CHRM5, SLC13A4, SEMA4F, FCER1A, RIPOR2, PARD3, SLC6A12, SLC12A7, ROBO2, RHCE, CDON, NRXN3, SCNN1A, ADRA1D, AQP8, GRIK4, UNC5C, SLC1A5, SEMA4D, ADRA2C, CRLF1, SLC4A4, CD70, ADORA2A, FCGR3A, MIP, SIPA1L3, SIRPB1, FCRL1, ATP6V1B1, PDCD1, CD3D, PROKR2, SCUBE2, SLC26A8, ATP12A, GNAT3, MEGF11, SLC1A2, MYO1A, GPR12, PCDHB16, SMPD2, PDGFA, SLC23A2, SLCO1B1, SLC37A3, FZD5, CACNA1H, TRAT1, P2RY10, GABRG3, TSPAN19, NPC1, SLC19A1, SLC52A3, P2RY1, HBEGF, GNA12, TYRO3, CACNB2, HLA-C, SLC6A7, ACVR1B, CXCR6, CST8, RXFP3, SPN, CD34, CD79B, CBLIF, SCN9A, ANXA13, SLC4A3, ORAI1, CD72, SLC6A1, NPTN, HLA-DMA, SLC26A4, CYP4F12, SELP, CDH13, SLC28A3, TMEM130, SIRPA, FAP, RHCG, TMC6, TRPM8, UTS2R, BDKRB1, SLC1A6, MPDZ, TNFRSF12A, CD40LG, TRPV6, CFAP126, ADAM15, ITGB7, KRT4, CFC1B, SEMA4A, HRH3, PCDH8, ACVRL1, SLC7A1, PERP, TLR4, PTAFR, LIPG, HFE, TENM2, SLC6A13, TNS1, CXCR2, TSPAN1, SLC25A13, CD86, SDC1, CSF1R, LBP, ADGRG6, CHRNB4, AGER, HLA-DPA1, KCNK1, ANPEP, AQP2, MMP14, ULBP1, KCNC1, ADGRF5, TENM4, VAMP2, GPR32, SDC2, FZD6, PLPPR3, ATP7A, UNC5D, PROKR1, IL17A, MYMK, TNFRSF4, KCNH2, PTPRF, PCDH11X, CHRNB3, KCNA6, CHRNG, SLC22A1, SLC12A2, GLP1R, NPY4R, KIT, CHRNA9, ELSPBP1, CDH11, CDH8, TFRC, SLC24A4, CCR10, BTN1A1, SSC4D, GABRA6, HTR3B, PCDHGA10, SLC7A10, TGFBR3, CDH15, ATP6V1B2, TRHR, PCDH9, FXYD1, KCNH1, CXCR5, ALPP, CLIC5, IGFBP2, GPR176, OPN3, RC3H2, WNT3A, GPR143, FCGRT, EPHA10, GM2A, GPR35, PCDHGC3, PODXL, OR1D2, AVPR1B, GABRA2, EPHA1, GPR137B, P2RX5, NRG3, PRLR, PLAU, SLC22A2, NEO1, P2RX7, LGR4, SLC34A1, NHS, SLC11A2, SCUBE1, SLC9B2, KCNA4, RALA, SLC16A7, TREML4, KCNK18, OPRK1, ANXA9, PCDHGA11, EGFL8, KRT10, ABCC1, PCDH19, CD244, KIR2DL3, LYVE1, ITGA2, MELTF, MYO1D, IL7R, ITGA5, SLC34A2, FLT1, AQP11, CELSR1, GFRA3, ELANE, HTR1B, CALY, IL6ST, EDA2R, SLCO4A1, LRRC8B, SLC6A15, TMX3, CHRFAM7A, DRD5, CD59, CD99L2, GLRB, SLC26A7, PAPPA2, PCSK9, LPL, OR11H7, ITGA3, PCDHA4, SLC8A1, KCNJ3, TSPAN8, PLG, GABRA5, NUMA1, SLC43A2, CXCL12, ACKR3, P2RX6, SLC16A2, PCDHB3, SLC6A17, CD163L1, SLC41A1, BSND, NOD1, ADCY9, KCNQ2, PTPRC, PCDHGA2, JAM3, LRP2, SLC46A1, AXIN1, SIGMAR1, GPR31, SLC22A4, HIP1R, MARCO, PCDH17, HMMR, BMPR2, TACR3, CD8A, SLC28A1, MTTP, FCRL5, KIR3DS1, CLEC9A, PTPRU, ABCG5, BCAM, CD209, STBD1, PTK7, CALHM2, SLC15A2, CAPN2, SLC22A24, PCDHB6, SLC16A8, SLC12A5, OR3A2, STK26, IL3RA, CEACAM8, SLC25A11, PTN, GJA4, GABRR1, PCDHB4, PRNP, EPPIN, SPA17, SLC6A19, NPHS1, NPR2, VANGL1, GABRD, STK39, PIANP, SEMA3D, RET, HTR2B, ADRB1, PCDHB7, CEMIP2, PLXND1, GRM6, GPA33, DLG1, PTPRB, TNFRSF18, TGFBR1, PCDH1, GRIN1, SLC1A4, GPR101, SLC22A3, CLCA1, GJD3, SORL1, CLEC4A, PCDHA9, EFNB2, LILRB3, CSF3R, ERBB4, CD248, ECE1, CD37, EMP2, PKD1, ACVR2A, B4GALT1, FGG, ITGA6, KCNN2, GPR6, CCR7, CD274, ADTRP, PI4K2A, NOTCH4, CDH19, ST14, LGALS3, CLDN4, LIN7B, VIPR2, CDH9, WNT6, LRRC55, CD1E, CALHM1, AMBP, DEGS1, ACHE, ATP1A4, ADGRG3, CNTFR, PCDHAC1, SLC46A3, MTDH, BCAP29, PCDHGA4, FLOT1, FLRT2, MME, CDH24, KLRD1, PDIA4, ADGRG5, CXCL10, ARSB, SLAMF1, MARK2, APMAP, SLMAP, SLCO6A1, HJV, ANXA4, TRPC6, NRG1, MAS1, F2R, NAIP, SLITRK6, SLC5A1, TMIGD3, GPR84, PCDHGC4, SPTB, PTPRZ1, RXFP2, SLC26A11, HAS1, EPS15, RCE1, CRIPTO3, LMTK2, HS6ST1, DLG2, OR56A5, TENM1, ADGRL4, RRH, CNNM2, RTP1, PICALM, GALR1, AMELX, MC5R, MET, ASIC2, TRABD2B, SLC38A3, PARD3B, HLA-DPB1, SCN4A, GRIK1, RNF43, SLC16A6, ST3GAL5, TNFRSF14, ABCB5, PDGFC, PTH1R, TSPAN5, AMOTL1, ZMYND10, SLC17A2, BTN3A2, OTOG, BGN, ASAH2, SLC6A18, TNFSF12, TYROBP, CD5L, THBD, TMBIM6, SLC1A3, ITGAX, CALHM3, TM7SF2, SSTR5, HSPA2, SPNS3, FUT4, SLC24A2, INSRR, CTSZ, SLC52A1, GRIA1, KIR2DL1, KIR3DL1, MTNR1B, B3GNT3, IL15, SLC37A4, MFRP, GPR42, OPN1LW, SLCO1C1, PHB1, PCDHA13, SYT13, LGALS1, NTSR2, SLC24A1, GNAT1, TENM3, TNFRSF13B, PLXNB3, PLXNA4, MUC4, TNIK, EVI2B, ADGRA3, LIN7C, LIFR, FGFR3, CLEC1B, AMOT, KCNB1, SLC4A7, ROR1, NMUR1, SIGLEC6, LCT, SLC22A5, HCN3, MIGA1, ATP4A, TSPAN32, KLRF1, NLGN1, TMC4, THBS1, CDH3, SLC26A2, MFSD12, CLSTN2, SLC27A1, IQGAP2, GFRA1, ITGAV, GRIK3, SLC37A2, GRM3, HLA-E, SLC16A10, MMP16, CD83, EPHB3, SLC4A9, LPAR1, EPB41, PCDHGA3, CLCN5, SLC6A2, SLC2A1, NPY2R, RAMP3, CD82, ADCY3, AMHR2, NKD2, PHEX, ENPP1, SLC39A14, PCDHB11, TSPAN12, KCNJ10, IL11RA, PCDHA1, TNFRSF10D, KIR2DS5, PCDHGA7, SV2A, SLC44A4, AQP1, DRD2, ADGRB1, CEACAM20, MCOLN1, EGFR, NRXN1, SEMA3G, UPK1A, SLC4A8, ESYT2, ENTPD1, ADRA2B, CLDN8, FLRT1, RARA, SDC4, SLC51B, MC3R, GRM5, LEPR, MYMX, CNTNAP1, ITGAM, NRROS, TMEM150A, STIM1, MSN, ITGA8, ITGB4, ANK2, AVPR1A, SSTR1, SLC18A2, PTGER2, DVL2, ADGRG7, KDR, PCDHGA12, MMP15, ADGRD1, LMO7, MCHR1, NDP, ASIC3, NPHS2, MSLN, GPR39, ANK1, CA11, ACVR1, BOC, ASIC4, SAMD8, FLRT3, TRPM6, ADAM9, YKT6, LY6G6D, PCDHB8, SLC18A3, GPRC5C, ASIC1, SLC25A5, WIF1, NMBR, DSTYK, ANKH, BACE1, KCNE4, FN1, DLL1, CD22, CHRNA7, MUC12, NPSR1, PRKCZ, CD44, KCNK6, LRRC26, AIMP1, VSIG2, LY9, TNR, PARD6B, SLC26A3, CTNNB1, KLRC2, CALHM5, PCDHB13, PLVAP, IL17RA, PTPRM, ADGRG4, TMC8, CD80, ADGRB2, SLC3A1, NSG1, PTGIR, SYNDIG1, CNTNAP2, ADCY10, SLC31A2, PCDH18, PRKG2, IL2RB, PIGR, KCNK16, PDGFRB, SLC28A2, ATP5PF, SEMA4G, NPR3, NFASC, LILRA2, EPHA6, SEMA3E, NECTIN2, PSEN2, CD226, NDRG4, GPR18, EREG, P2RX4, CLU, GFRA4, PCDHB2, SLC45A1, CYSLTR2, PCDHB14, MPZ, GHR, SLC2A13, ATP6V1E1, SPNS2, BFAR, ARRB1, ERBIN, SVOP, SSTR4, F3, ADIPOQ, BTNL9, GPC1, UMODL1, ANTXRL, CDH18, CLDND1, ABCB4, SLC67A2, P2RX3, TLR6, SLC60A1, CD81, DDR1, AJAP1, CDH6, CLEC2B, CHRNA10, SLC29A2, CD5, IL12RB1, KCNMB2, CD6, ATP2B1, MST1R, NCMAP, TNF, SCRIB, SLC29A1, SGMS2, ECRG4, SLC16A5, CLCN4, KCNMB3, SLC22A9, SLC16A14, KIR3DL2, STX4, SIGLEC11, GJA8, MSR1, CLSTN1, HRH4, FFAR2, STAB2, ABCC2, GJA3, LRFN2, FERMT2, SULF1, CTNNA2, OR11H4, NLGN4X, TMC1, CD14, ADAM10, SLC39A2, EPHB4, CEACAM6, EPO, IL36R, LRRC8E, SLC45A3, TSPAN9, SLC20A1, OPRD1, SCARA5, TIMP2, APCDD1, CLEC5A, IL13RA2, LRRC32, PCDHA7, LY6D, ICAM1, CYSLTR1, MYO7A, KIR2DL4, TCIRG1, SLCO5A1, SLC12A4, GPNMB, OPN1MW3, TNFRSF11A, IL13, GPC3, WNT5B, NGFR, JAG1, ANTXR2, PLPP4, CCR6, STX8, CMKLR1, SLC67A1, PCDHGB5, GJB2, HTR7, SLC25A4, GNRHR, SLC4A2, COL25A1, TLR10, NLGN2, GPR50, CD38, PRRG2, LRFN3, EMB, DRD1, MMD, KCNK15, AQP3, CXCR4, TM2D1, SLC60A2, TACSTD2, POPDC1, RGR, SLC46A2, SLC16A4, SLC6A3, CLCN3, PTGER3, ANTXR1, PLA2R1, CMKLR2, SCUBE3, LZTS1, RXFP4, ADGRV1, LNPEP, PTPRA, ARHGEF18, SLC12A3, PCSK6, TSPAN17, SLC25A3, PGRMC1, SLC23A1, SLC17A6, MFSD8, VAMP1, CLEC4M, SLC14A1, UPK1B, GJA5, PLXNA3, RHBDL1, ACE, GABRB2, DSCAM, PHB2, FCER2, TSPAN11, IL13RA1, PLXNA2, ATP6V0D2, TMPRSS11D, KCNK2, HTR2C, LRPAP1, RYK, PRLHR, PCDHA2, GPR52, SLC75A1, LPAR3, PLAUR, CALCRL, FRS2, SLC26A9, DRAM2, ADORA3, PLPP1, CD27, CYBB, CACNG4, EBP, EZR, SHROOM1, SEMA3B, SRPX, CALCR, SVOPL, CAV2, SLC35G2, SLC2A8, APOA1, MAL2, VWDE, SGMS1, GOLM1, ACE2, NLGN4Y, RSPO2, PDPN, CD1D, GABRP, TRPM4, OPRM1, ADAMTS9, SLC2A4, FLT3, CUBN, CD300LG, KCNJ16, VAMP3, S1PR3, TNFSF4, EDA, CHRNB2, SHROOM3, ASPM, CD79A, GABRB1, NPY5R, LMAN2, ADA, GALR3, SLC51A, CD164, GPR20, MFSD2A, CA9, F2RL1, PVR, SLC16A13, AZGP1, KCNA5, FZD1, CLPTM1, TM9SF2, SLIT2, GPIHBP1, ULBP2, STXBP3, TRPV5, SELE, AQP9, IL27RA, HS3ST3B1, VSIG1, LPAR2, BMPR1B, CD8B2, FOLH1, CACNB3, FSHR, SLCO4C1, KIR2DS4, SIGLEC7, GABRG1, SLC2A2, ACKR2, TSPAN10, RXFP1, OR56A1, MMP7, CHRM1, UMOD, SLC22A14, HSPD1, ATP1B4, BTLA, CDH2, CNNM4, LRRC8C, RHD, IL12B, SELL, IL4R, PCDHB10, BTN2A1, EPGN, GPC6, GLRA2, PROM1, KCNQ3, P2RY4, ECEL1, SLC31A1, NCSTN, GPR17, CD2, PTPRS, CLEC14A, SLC71A2, CACNG1, MICB, F10, ICAM2, DRD3, MAEA, HLA-G, ITGAE, LYZL6, ANXA2, LRFN5, OLR1, CX3CR1, SLC2A3, ASGR1, TMPRSS11F, ADCYAP1R1, APOH, IL2RA, SYNJ2BP, GSR, GYPC, CYBA, CCKAR, SLC22A11, FGF22, AKR1A1, SEMA4B, CDHR4, TRPM2, IL1RAPL1, TNFRSF9, PRRG1, AREG, BSPH1, IL6R, ICOSLG, TLR2, GPR37, DMBT1, NHERF1, LTK, ENTPD6, KIR2DS3, ROM1, GLRA3, GPER1, STXBP2, CD1C, MGAM, ADCY5, SHROOM4, ENPP3, KISS1, SLC16A9, CRHR2, TM4SF5, SEMA4C, CLSTN3, SLC39A5, PLPP3, HTR2A, RHO, HLA-DRB1, XCR1, SELPLG, IGSF6, NRCAM, CD1A, SLC3A2, SERPINA5, CEACAM5, CD151, GABRA4, SV2B, TF, C1QTNF1, VCAM1, FASLG, MOSPD2, GRM2, RAMP2, MARVELD2, SMIM1, SLC5A3, TSPAN2, FZD10, PRKAA1, IFITM5, VAMP4, TSPAN3, FZD3, GPR55, HTR1A, HCN1, ALK, LRP12, CD63, SEMA6C, CAV3, DUOX1, FUT1, SIGLEC9, MYO1C, CRIPTO, PCDHGA1, SLC12A6, OPN1SW, GALR2, ELAPOR1, GHSR, SLC22A13, CNGA1, ARL2, FCAR, IL1RAP, KTN1, ACVR2B, EPHB2, SLAMF8, CDH1, MCAM, IFNGR1, ADGRD2, PPFIA2, OR5AR1, PTGFRN, GRIN2D, CHRNB1, SCN2A, LAMP1, PTPRO, FGF10, RTP5, CD3G, KCNH8, CXCL9, P2RY8, FGF8, ITGAD, LDLR, VTCN1, ICOS, CRB1, RAPGEF6, KCNK10, TEK, SORT1, PLPPR2, OXTR, PPFIA4, CD58, SLC12A1, CORO1C, NCR3, MILR1, CCRL2, AQP10, TMEM11, S1PR1, EGFL7, GP5, PDIA3, PCDHGC5, INTU, KLRC1, NCKAP1L, DSCAML1, CLMP, GPR183, TACR2, EBI3, ADCY1, HTR4, GPR151, PKHD1, CTSG, GABBR2, LTB4R, JAG2, ATP7B, DSP, ADGRL2, SLC38A5, SLC6A9, CD99, CLCN1, DISP1, AGTR1, KCNK5, CXADR, MEP1A, FOLR1, ADGRE2, CD320, FGFR4, ADORA1, FADS2, H1-1, NLGN3, GRIN2A, PAM, RDX, CD69, HTR3D, SCNN1B, CRLF2, CD53, GLDN, EPHA3, CDH5, GLRA1, CD163, GRM4, ZACN, KCNK7, TMEM8B, PCDH7, CEACAM7, CHRNA2, KCNA1, SLC6A6, RAB17, WNT5A, FGFR1, FFAR4, RAMP1, CTSV, CDHR1, PCDHGB7, MTNR1A, TREM2, P2RX2, GABRQ, MREG, SLCO2B1, KCNE2, LRFN1, PDZK1, CDH10, SLC2A12, AXL, CDC50A, ENPEP, MAGT1, FURIN, SLC16A12, IGLL1, GPR15, ESYT3, GABRA1, BMP2, LY6G6C, PLPPR4, SLC18B1, APH1A, KCNMA1, CA4, PGAP6, OR10H4, EPCAM, CASR, TIGIT, ICAM5, HRH2, CD300C, NTSR1, SLC22A12, TMEM123, SORCS2, AQP7, ART1, CD1B, STEAP1, NOD2, CRB2, OR5T2, PECAM1, PALM, OPN1MW2, CCR2, CLCA4, RAET1E, CHRNA6, EPOR, HHIP, CLDN19, ISLR2, FCRL3, EPHB6, HPN, TLR3, REEP2, KCNA2, GAL3ST1, CHRNA4, GPC4, DPEP1, PCDH11Y, RTN4RL1, SLC17A5, ADAM2, LRRN4, TSPAN6, CADM1, PCDH10, HTR1F, ATP6V0A4, CD276, CFC1, THY1, SLC17A4, CSPG4, ATP2A2, INSR, HLA-F, TLN1, LRP4, CD109, NCAM1, PCDHA5, OPN5, CRYAB, SGCE, SLC39A8, CD24, ATRN, HLA-DRB3, AAMP, XG, PARD6G, CD9, SLC26A6, TSPAN15, TMPRSS2, MMP24, ENOX2, ERBB2, MXRA8, PTH2R, BTNL2, DAG1, CLEC7A, CIB1, SFRP1, ADGRE1, SLC2A5, HLA-DRA, FCRL6, NTRK3, SLC16A1, MIGA2, CLDN7, PLPPR5, SLC37A1, ITGA7, PTPRT, RER1, RASGRP3, SSTR2, LRRC8D, PMEL, MBP, PCDHA10, DSG2, ITGA1, HSPA5, PTGFR, PTPRJ, LILRA5, ADCY7, MUC1, SLC43A3, SFRP4, EPHA2, OR56A4, CDHR5, GABRB3, SLC7A5, IQGAP1, TNFSF8, COL17A1, IGSF3, TAS1R1, TGFB1, SSC5D, TNFSF18, SLC4A10, EPHA5, HM13, OR52A1, NPY1R, WNT7A, EFNB3, GHRHR, IL23R, FZD4, RHAG, HNRNPU, CCR5, MIF, GPC2, PDCD1LG2, CD33, PCDHB9, CHRND, ADRB3, TAS2R16, RTN4RL2, APH1B, TRPC1, KCNK4, IL9R, PLXNB2, GPR25, CSF2RB, GPR65, CDH4, CDH17, VEGFA, ADAM29, ITGB8, STAB1, TRPA1, IFNGR2, HRH1, GPR3, TMPRSS9, SIT1, CACNG2, LAYN, LILRB1, GOT2, FFAR3, TNFRSF1A, PLPPR1, AP2A1, CD200, JAM2, SLC7A9, MAG, BMP10, MS4A2, ITGA2B, MEP1B, CD36, TSPAN16, TMEM235, FLVCR1, CLDN1, ADAMTS15, HCRTR1, ENO1, NRP1, PDZD11, MFSD1, LRP6, FOLR2, KCNJ15, PDGFRA, SLC38A6, ANO6, CDH16, ABCA4, TRPC3, GRIN2B, SPARC, LGR6, CD46, TNFRSF10A, SLCO1B3, S1PR4, TLR9, ZDHHC2, SEMA3A, SLC20A2, PKD2, TMEM150B, FCRL4, TUSC3, SLC9A4, CLDN3, OR10H5, NINJ2, SLC30A5, HSP90AA1, PDGFB, TMEM266, KCNJ2, GP1BA, KLRK1, GRIK2, GRPR, ATP8B1, ATP6V1A, HEG1, RXYLT1, BEST1, CORIN, SHH, SEMA3F, SLC13A2, MOG, NKG7, TGFA, CDHR2, NPBWR2, RDH8, PDE4D, PFKM, CASK, IL1R1, PTPRN2, SLC7A11, LRRC7, GPR68, ALCAM, GRM8, GABRG2, SEMA6A, B2M, NCR1, CD28, PALS1, FGA, SCN1B, PLGRKT, GPRC5A, HCAR3, RAB27B, CEACAM4, EPPK1, GPR22, PLXNC1, NCR2, SLC26A1, PCDHA6, CD74, DVL1, ITPR3, MC1R, ICAM4, PCDHGA6, TRPC4, ITGAL, PCDHGB2, HAVCR2, C1QBP, HYAL2, CHRNE, LIN7A, GPR19, CD200R1L, EPPIN-WFDC6, SLC71A1, ADGRE5, SHANK2, TSPAN7, IFNAR2, MPZL1, BTN3A1, STOM, TREML1, NT5E, SLC40A1, SLC5A8, BSG, CD47, ATP5IF1, TNFRSF10B, GUCY2F, RAPGEF2, SLC39A4, VAMP7, TMPRSS11E, SLC5A12, SLC7A2, C5AR1, MS4A1, PCDHGB6, TMC7, PCDHGA8, ACVR1C, HCN2, MUC13, CD8B, IL17RB, USH2A, GRIN2C, IL15RA, PCDHB5, SEMA6D, GPR34, SLC38A4, CLCA2, TFR2, GABRA3, BTNL8, ABCB11, IL2RG, IQGAP3, OR10H2, RAB27A, SLC6A20, SLC39A6, SLC1A1, APC, RYR1, IGF1R, CAPN5, HLA-B, PCDHA3, NPC1L1, ATP1B1, MFGE8, MC2R, LY6G5C, ACY3, CD55, HPGD, TMEM150C, TNFSF11, LRP1, CSF2RA, FCGR2B, SAPCD2, MAP4K2, P2RY6, AHCYL1, P2RY11, CYP4F2, MYO18A, PLB1, PROM2, KCNV1, TNFRSF25, OR10J1, L1CAM, CCR8, OCLN, PCDH20, KCNK12, FGB, SLC39A10, FAM234A, CHRM3, GPR149, ERP29, SLC35A1, SLC6A8, SLC9A3, ATP1A1, PTEN, PCDHGB1, LPAR4, SLCO1A2, TAAR5, GABBR1, LAPTM5, SCN5A, ADGRG1, PCDHA8, FGFBP1, CNR1, PCDHGA9, BDKRB2, SLC22A17, UPK2, KCNH3, ABCC6, HTR5A, FAS, SLC22A7, EPHA4, P4HB, NPFFR2, TMC3, ITGA4, ANXA1, GYPB, SGCB, IL17RC, CALHM4, NOTCH1, IGLL5, TFPI, KCNH5, C3, SLC10A2, HTR3E, CHRNA1, MTCL1, LRRC70, CLIC4, TRPC7, SLC22A6, SI, HTR1E, LTF, ADGRB3, IL31RA, HCRTR2, TMEM102, MUC20, SLC43A1, OPN1MW, HVCN1, PLPP2, MFSD2B, TPBG, PODXL2, GPC5, GPR174, SLC17A8, SLC4A1, ADAM8, ADGRL3, SLC34A3, SLC14A2, LRRC8A, SSTR3, OR10J5, HLA-DQA2, IGF2R, C1QTNF5, ABCA7, CR1, KNCN, FCRL2, RAB13, TSPAN14, LRRC52, TJP1, SLC52A2, GUCY2D, SDC3, KCNK13, CPM, TM4SF1, CD19, SLC38A2, LGR5, TSHR, SLC26A5, VIPR1, FRMPD2, CRB3, CALHM6, ADAMTS7, GJA1, FLVCR2, SLC33A2, HAS3, IYD, SLC7A6, SLC22A8, TNFSF15, GCGR, SLC5A6, OPN4, PCDHGB3, PLXNB1, ERP44, FCER1G, CA2, LILRB2, PCDHGA5, PLPP5, DLG3, LY75, DDR2, TMC5, OR5T1, SCNN1G, MICA, HHLA2, ADAMTS13, CXCR1, SLC4A11, MPL, TRPV1, CHRNA3, ENPP7, KCNJ4, ITPK1, ASTN1, WNT1, HILPDA, CCR3, IFNAR1, CTLA4, CDHR3, ERBB3, CYP4A11, TRPV3, HTR3C, PATJ, AGTR2, NUMB, CEL, PSENEN, CLDN12, ABCB1, TLR8, IL33R, RTN4R, PTPRG, ABCA1, NHERF2, TREML2, OR5T3, GABRR2, AMOTL2, DUOX2, TMPRSS11A, PCDHA12, SHROOM2, CD4, BTN3A3, CLCNKB, HAS2, STRC, CCR1, TRABD2A, GP1BB, CD93, HEPH, GRIA2, PCDHGB4, TNFRSF21, ANGPTL3, M6PR, SLC7A8, PTGDR2, GRM7, ATP2B4, BTN2A2, HSP90AB1, ADAM17, KL, VANGL2, KCNMB4, NOTCH2, SLC49A3, KCNC2, PLSCR1, KCNK9, FLT4, ROS1, PLAT, SSPN, ADRA2A, ADORA2B, ADRB2, CDH7, P2RY12, SV2C, TMPRSS11B, TSPAN18, ROR2, GFRAL, ABCC5, SLC8A3, TAS1R2, CLEC17A, LRRC38, GABRE, TSPAN13, LANCL1, GPSM2, GYPE, TPSG1, CD3E, SLC10A1, IGDCC3, GFRA2, MLC1, SLC39A12, JTB, OSMR, VAMP5, SEMA7A, TSPEAR, TRPV4, HRG, MUC17, STC1, KISS1R, LRFN4, OTOP1, GP9, TBXA2R, FLT3LG, IRAG2, ULBP3, OTOF, SLC8A2, OR10H3, ROBO1, HTR6, WNT4, SLC17A9, SLC22A25, SLC15A1, FFAR1, CHRNA5, ICAM3, KCNH7, KCNH4, CDH26, OR10H1, CD200R1, SLC30A3, OR1D4, GNAS, CDH12, GJB4, TGFB3, AJM1, CACNA1C, RTP2, SLC4A5, TGFBR2, PCDHB1, LHCGR, SLC7A7, RHBG, SPTBN2, TNFSF10, AVPR2, KCNQ5, ADGRA2, SLC2A9, NPFFR1, CNR2, AKAP7, SLC38A1, LTB4R2, FGFR2, SLC17A3, EPHB1, ADAM30, UGT1A1, AQP6, KCNQ1, CXCR3, KCNJ5, EFNB1, ANO1, SLC9A1, NRDC, CD96, HTR3A, EPHA8, SLC33A1, MRC1, BMPR1A, ATP5F1B, FXYD3, NAALADL1, GRID2, ANK3, RTP4, VASN, ADGRE3, SLCO3A1, DIP2A, TNFRSF13C, PTK2, PPP2R1A, PTPRK, TRPM1, PCDHB15, ERMAP, TNN, HMGB1, HLA-A, TBCD, SCARB1, CALR, IDE, AQP4, SLC16A3, BSN, ITGB5, FAT1, LPAR6, DNAI2, PROCR, SLC25A14, PILRB, GJB1, GPR150, HTR1D, CEACAM1, STX2, CD84, MBL2, STX3, TRHDE, PSEN1, LILRA4, SERPINF2, TSPAN4, ITGB1, MAP3K5, SLC18A1, SLC2A6, PCDH15, ADRA1A, IL12RB2, PTPRH, LPO, GPR4, GABRR3, ABCG8, SLCO2A1, ITGB6
